Paper: PMC7660984
Source: Rummagene, which extracts columns of genes from supplementary tables. Genes are given as human symbols even where the study used another organism, and not in the table's order.

Column: v1.xml-Table_1-Target
Genes (22): CPT1A, XBP1, GOT2, PKM, HIF1A, GAPDH, GLS, CS, G6PD, HADHA, PFKFB3, SLC1A5, NRF1, ASS1, VDAC1, OGDH, SLC2A1, GLUD1, OPA1, KEAP1, PRDX2, ACADM
